Paper: PMC6188137
Gene lists read by software from the paper's tables and supplementary files (Rummagene). Names were converted to human gene symbols, whatever the organism studied; row order is not kept.

Column: oncotarget-09-34429.nxml--KDM1A_interacting_protein_name
Caption: proteins a high degree of specificity for the methylation state [151]. By contrast, the PP**2**  List of interacting proteins with lysine specific demethylases with their molecular weights and related pathwaysMTA1RBBP7RBBP4CTBP1HDAC1HDAC2XRCC5XRCC6PRKDCRHOASIN3BKLK3HIST2H2BEHIST1H2BKHIST1H2BJHMG20BNCOA2PHF21AARRCOR1PKN1RAD50MRE11AKDM1B interacting proteinsASXL1ASXL2MBD5MBD6FOXk2HCFC1BAP1HIST2H2AA3HIST2H2ACHIST2H3AHIST3H2BBHIST1H2BAHIST1H2BNHIST2H2BFHIST1H2BDHIST1H2BBHIST1H2BO
Genes (39): AR ASXL1 ASXL2 BAP1 CTBP1 H2AC18 H2AC20 H2BC1 H2BC11 H2BC12 H2BC15 H2BC17 H2BC18 H2BC21 H2BC26 H2BC3 H2BC5 H3C15 HCFC1 HDAC1 HDAC2 HMG20B KLK3 MBD5 MBD6 MRE11 MTA1 NCOA2 PHF21A PKN1 PRKDC RAD50 RBBP4 RBBP7 RCOR1 RHOA SIN3B XRCC5 XRCC6
